Paper: PMC5066287
Source: Rummagene, which extracts columns of genes from supplementary tables. Genes are given as human symbols even where the study used another organism, and not in the table's order.

Column: 40170_2016_160_MOESM1_ESM.docx-0-Transcript
Genes (9): PDK4 SNAI1 SLC2A3 LDHB SLC2A1 PDK1 PDK3 PDK2 SNAI2
